Paper: PMC12445495
Source: Rummagene, which extracts columns of genes from supplementary tables. Genes are given as human symbols even where the study used another organism, and not in the table's order.

Column: pone.0332065.s004.pdf-0-Subunit
Genes (12): MT-ATP8, MT-CO1, MT-CO2, MT-ND1, NDUFA9, NDUFB6, NDUFS2, NDUFS4, NDUFV1, NDUFV2, SDHA, UQCRC2
